Gene lists read by software from the paper's tables and supplementary files (Rummagene). Names were converted to human gene symbols, whatever the organism studied; row order is not kept.

Genes (6): ALDOA, ARRB1, LCP1, MDH2, NCOA4, PLBD1
Column: fnins-19-1713149.nxml-Table_1-Target_protein

Paper: PMC12823806
